Paper: PMC12686913
Source: Rummagene, which extracts columns of genes from supplementary tables. Genes are given as human symbols even where the study used another organism, and not in the table's order.

Column: main.nxml-Table_2-Name
Genes (7): SPHK1 SPHK2 ACER2 SMPD1 OPA1 ASAH1 ACTB
